Paper: PMC11434218 (part 1 of 3)
Source: Rummagene, which extracts columns of genes from supplementary tables. Genes are given as human symbols even where the study used another organism, and not in the table's order.

Column: ADVS-11-2402457-s004.xlsx-up_regulated_gene-Gene_Symbol
Genes (2238): A2M, AADAC, ABCA13, ABCA3, ABCA4, ABCB5, ABCB6, ABCB7, ABCC2, ABCC4, ABCC9, ABCD1, ABCF1, ABCG2, ABHD11, ABHD14A-ACY1, ABHD3, ABHD6, ABLIM1, ACAA2, ACAD9, ACADM, ACADSB, ACAT1, ACE, ACE2, ACKR4, ACOT4, ACOXL, ACP2, ACP3, ACSL5, ACTC1, ACTG2, ACTL8, ACTR3B, ACTR3C, ACTRT3, ACVRL1, ACY3, ADAM12, ADAM22, ADAMTS1, ADAMTS10, ADAMTS16, ADAMTS20, ADAMTS5, ADAMTSL2, ADAMTSL5, ADAT3, ADGRB1, ADGRD1, ADGRE5, ADGRF3, ADGRG2, ADGRG3, ADGRL3, ADGRV1, ADI1, ADIRF, ADRA2C, AGA, AGFG2, AGL, AGMAT, AGMO, AGPAT2, AGR2, AGXT, AHI1, AHRR, AIFM1, AIFM2, AIM2, AIRE, AKAP7, AKIP1, AKR1B1, AKR1B10, AKR1B15, AKR1C1, AKR1C2, AKR1C3, AKR1E2, AKR7L, ALDH18A1, ALDH2, ALDH3A1, ALDH3B1, ALDH5A1, ALG1, ALG14, ALG8, ALOX12, ALOX5, ALPG, ALPI, ALPK2, ALPP, ALX4, ALYREF, AMDHD1, AMER1, AMIGO3, AMTN, ANGPTL2, ANK1, ANKH, ANKLE1, ANKMY2, ANKRD55, ANKRD63, ANO2, ANP32E, ANTXR1, ANXA10, ANXA2R, ANXA9, AOAH, AOC1, AOC3, AP1S2, APIP, APOBEC3H, APOC3, APOM, APOO, AQP1, AQP3, AQP5, AQP6, AR, ARFGEF3, ARFIP2, ARHGAP15, ARHGAP20, ARHGAP28, ARHGAP31, ARHGAP39, ARHGAP4, ARHGAP42, ARHGAP6, ARHGEF33, ARHGEF39, ARID5B, ARL14, ARL14EPL, ARL17A, ARPC5, ARRB1, ARSB, ARSG, ART1, ASB2, ASB9, ASIC2, ASPH, ASPNAT, ASTE1, ASTL, ASTN1, ASZ1, ATF7IP2, ATOH7, ATOH8, ATP11A, ATP11C, ATP1B3, ATP2B1, ATP5MC1, ATP6V1B1, ATP6V1C2, ATP7A, ATP8A1, ATP8B3, ATP8B4, ATP9A, ATR, ATRX, AVPR2, B2M, B3GALT5, B3GALT9, B3GLCT, B4GALT5, BAG1, BAG2, BAMBI, BARX1, BASP1, BBOX1, BCAN, BCAT1, BCL2, BCL2L14, BCL6B, BCO1, BCO2, BDKRB1, BDNF, BEND6, BEST1, BEST3, BIN1, BIRC7, BKGD, BMP4, BMP5, BMP6, BMPER, BOLA2, BORCS7, BRCC3, BRI3BP, BRMS1, BST2, BTBD16, BTBD3, BTC, BTN3A2, C10orf90, C11orf86, C11orf96, C12orf42, C12orf56, C13orf46, C16orf54, C1QBP, C1QTNF3, C1QTNF8, C1S, C1orf226, C1orf53, C2, C20orf141, C20orf204, C4B, C4BPA, C4BPB, C4orf50, C5AR2, C6, C8orf33, C8orf34, C8orf74, CA4, CACNA1H, CACNA2D1, CACNA2D3, CACNB2, CACNB4, CACNG6, CACYBP, CADPS2, CALB1, CALB2, CALCR, CALHM3, CALHM5, CAMK1G, CAMKK1, CAPN8, CAPS2, CARD11, CARD16, CARMIL1, CASP14, CASP8, CASP9, CASQ1, CASTOR2, CAT, CAVIN3, CAVIN4, CBLN3, CBX2, CBX8, CCDC112, CCDC152, CCDC169, CCDC169-SOHLH2, CCDC175, CCDC177, CCDC180, CCDC187, CCDC188, CCDC192, CCDC194, CCDC33, CCDC34, CCDC85A, CCDC92B, CCL2, CCL26, CCL28, CCL3, CCL5, CCN5, CCNE1, CCNE2, CCR1, CCR3, CCRL2, CCT5, CCT6A, CD101, CD163L1, CD177, CD207, CD22, CD320, CD34, CD36, CD55, CD70, CD83, CD8A, CDH12, CDH2, CDH23, CDH5, CDH8, CDK2AP1, CDK3, CDKL1, CDKN1C, CDKN2C, CDON, CDRT15, CDYL2, CEBPA, CENPF, CENPM, CENPV, CENPW, CEP126, CEP20, CEP70, CETP, CFAP418, CFAP43, CFAP52, CFAP53, CFAP57, CFAP73, CFAP92, CFB, CFD, CFH, CFI, CFL2, CGA, CGAS, CGB5, CGB8, CHAC2, CHCHD2, CHCHD7, CHD3, CHDH, CHIC1, CHML, CHN1, CHN2, CHORDC1, CHPT1, CHRAC1, CHRD, CHRFAM7A, CHRM1, CHRM3, CHRNA10, CHRNA4, CHRNA5, CHRNA9, CHRND, CHST13, CHST9, CIDEB, CIDEC, CIMAP1C, CIMIP2A, CIMIP2C, CISD1, CITED2, CKB, CKMT2, CLCNKB, CLDN3, CLDND2, CLEC12A, CLEC18B, CLEC2B, CLEC2L, CLEC7A, CLIC2, CLIC3, CLIC5, CLPTM1L, CLU, CMBL, CMC2, CMKLR2, CMPK2, CNFN, CNGB1, CNGB3, CNKSR3, CNNM1, CNPY1, CNPY4, CNTN5, CNTNAP3B, CNTNAP4, COA6, COL11A1, COL11A2, COL12A1, COL14A1, COL15A1, COL19A1, COL1A1, COL21A1, COL24A1, COL25A1, COL28A1, COL3A1, COL4A3, COL4A4, COL5A1, COL6A1, COL9A3, COLEC10, COPB2, COQ3, CORIN, CORO7-PAM16, COX17, COX7B, COXFA4, CP, CPA4, CPED1, CPLX1, CPQ, CPS1, CPT1A, CPVL, CPZ, CRACD, CRACDL, CRACR2B, CRB2, CREB3L1, CREB3L3, CREG2, CREM, CRHR2, CRIP1, CRISPLD2, CRLF2, CRMP1, CRYBA2, CRYGN, CSAG1, CSAG2, CSAG3, CSDC2, CSF2RA, CSGALNACT1, CSPG5, CST7, CT45A10, CT45A5, CT45A6, CT45A9, CT83, CTAGE6, CTH, CTNNAL1, CTPS1, CTR9, CTRC, CTRL, CTSC, CTSS, CTXN1, CUL4A, CUZD1, CXCR4, CYB5B, CYB5D1, CYBB, CYP11A1, CYP1B1, CYP26B1, CYP2B6, CYP2C19, CYP2D6, CYP2E1, CYP3A4, CYP3A5, CYP3A7, CYP4F12, CYTIP, DAB2, DAG1, DBR1, DCAF5, DCLK1, DCLK2, DDAH1, DDN, DDOST, DDX52, DECR2, DEFB1, DEGS1, DENND1A, DENND5A, DENND5B, DEPDC7, DEPTOR, DES, DGKG, DHODH, DHRS3, DHRS9, DHRSX, DHX36, DHX37, DHX9, DIO2, DIO3, DIPK2A, DISP1, DKC1, DLGAP1, DLX2, DMBT1, DMBX1, DNAAF3, DNAH17, DNAH2, DNAJA4, DNAJB7, DNAJC12, DNAJC22, DNAJC25-GNG10, DNAL1, DNASE1L2, DNASE1L3, DNMT3B, DNMT3L, DONSON, DPF1, DPP6, DPPA2, DPY19L1, DRAM1, DRGX, DSCAML1, DSEL, DTNA, DUS3L, DUSP2, DUSP8, DUSP9, DYNC1I1, DYNC2I2, DYNLT2, DZIP1L, E2F2, E2F3, E2F5, EAF2, EBF1, EBF3, EBI3, EBPL, ECHDC1, ECHS1, ECI2, ECM2, ECT2, EDA, EDAR, EDIL3, EDNRB, EED, EEF1E1, EEIG2, EEPD1, EFEMP1, EFHC2, EFNA2, EFR3B, EGF, EGFL7, EGFL8, EGLN3, EID3, EIF1AX, EIF5A, EIF5A2, EIF5AL1, ELAPOR1, ELF3, ELFN1, ELMO1, ELOVL3, ELP5, EMC10, EMILIN2, EML1, EML5, EN2, ENG, ENO3, ENOX1, ENPEP, ENPP1, ENPP7, ENTHD1, ENTR1, ENTREP1, ENY2, EOMES, EPB41L1, EPB41L3, EPDR1, EPGN, EPHA10, EPHA3, EPHA6, EPHB6, EPHX1, EPHX2, EPM2A, EPPK1, EPS8L3, ERMP1, ERV3-1-ZNF117, ERVH48-1, ESAM, ESPL1, ETNPPL, ETV1, ETV2, EVPLL, EXO1, EXOC3L4, EXOC6, EXOSC2, EYA1, EYA4, F2RL2, F2RL3, F5, F7, FA2H, FAAH2, FABP3, FABP4, FAIM, FAIM2, FAM107B, FAM111B, FAM120C, FAM124A, FAM133A, FAM13A, FAM156A, FAM167B, FAM174C, FAM178B, FAM216A, FAM222A, FAM78A, FAM86B2, FAM9B, FASTKD3, FBLN5, FBN1, FBP1, FBXO2, FBXO30, FBXO43, FBXO5, FBXO7, FCER2, FCGR2A, FCGR3A, FCHO1, FDX1, FECH, FERMT2, FFAR4, FGF12, FGF19, FGF2, FGF7, FGFR3, FGL1, FIBCD1, FKBP11, FLVCR1, FLYWCH2, FMC1, FMC1-LUC7L2, FMN2, FMOD, FMR1NB, FNDC3A, FOLR1, FOXA1, FOXF1, FOXF2, FOXI1, FOXJ1, FOXL2NB, FOXM1, FOXO4, FOXP2, FOXQ1, FOXRED2, FREM1, FRK, FRMD8, FRY, FSCN2, FSIP2, FTCDNL1, FTH1, FTL, FUCA2, FUT4, FUT8, FXN, FZD10, FZD4, FZD7, FZD9, G6PC3, G6PD, GAB2, GABRA3, GABRE, GABRG2, GABRQ, GABRR2, GAGE1, GAGE12B, GAGE12G, GAGE12J, GAGE2A, GAL, GALNT7, GALNT9, GAP43, GARIN1A, GAS1, GAS2L2, GATA2, GATA3, GATA5, GBP2, GBP4, GCHFR, GCLM, GCNA, GCNT2, GDAP1, GDF6, GDPD2, GEMIN4, GFI1, GFM1, GFPT2, GGTA1, GIPC3, GJA3, GJB7, GJC2, GJD3, GK5, GLA, GLCCI1, GLDN, GLE1, GLI2, GLIPR1L1, GLP2R, GLRA3, GNAO1, GNG11, GNGT1, GNL3L, GOLGA8F, GOLGA8G, GOLIM4, GOLM1, GOT1, GP1BA, GP1BB, GPAT3, GPC5, GPD1, GPD1L, GPER1, GPI, GPLD1, GPR135, GPR141, GPR158, GPR17, GPR20, GPR37, GPR37L1, GPR63, GPR83, GPRC5A, GPRC5B, GPRC5C, GPX2, GRAMD1B, GRAP, GREB1L, GRIA4, GRID2, GRIK2, GRIN2C, GRIN2D, GRIP1, GRK7, GRM4, GRM7, GRM8, GRPR, GSTM1, GSTM2, GSTM4, GTF3C6, GTSE1, GTSF1, GUCY2C, GVQW3, GYPE, H1-2, H1-5, H1-6, H2AC11, H2AC13, H2AC15, H2AC17, H2AC18, H2AC19, H2AC8, H2BC11, H2BC12, H2BC13, H2BC15, H2BC17, H2BC18, H2BC21, H2BC9, H3C10, H3C2, H3C8, H4C1, H4C14, H4C15, H4C3, HAAO, HAL, HARBI1, HBA2, HCAR1, HCFC1, HCN4, HDAC8, HDC, HDDC2, HEATR5A, HECW1, HECW2, HENMT1, HERC6, HEY2, HEYL, HFE, HGH1, HHEX, HIF3A, HIGD1C, HINT3, HKDC1, HLA-DQB1, HLTF, HLX, HMCN1, HMG20B, HMGCS2, HMGN3, HMGN5, HMOX1, HMSD, HMX3, HNF1B, HNF4A, HNF4G, HNMT, HNRNPM, HOGA1, HORMAD1, HOXA10, HOXA11, HOXA13, HOXA2, HOXA3, HOXA4, HOXA5, HOXA7, HOXA9, HOXB13, HOXB3, HOXB5, HOXB6, HOXB7, HOXC10, HOXC11, HOXC13, HOXC4, HOXC6, HOXD10, HOXD11, HOXD13, HOXD4, HOXD9, HPDL, HPGD, HPGDS, HPS3, HS6ST2, HS6ST3, HSD17B10, HSD17B11, HSD17B13, HSDL2, HSH2D, HSP90AA1, HSPA1A, HSPB6, HSPB7, HSPB8, HSPE1, HSPH1, HTATIP2, HTR2C, HTR3A, HTRA3, HTRA4, HUS1B, HYAL1, HYAL4, ID1, ID2, ID3, IDE, IDH1, IDO1, IFI27, IFI30, IFI35, IFI44, IFI44L, IFI6, IFIT1, IFIT2, IFIT3, IFITM1, IFITM2, IFITM3, IFNGR1, IFNL1, IFT122, IGFBP1, IGFBP3, IGFBP6, IGFN1, IGSF1, IGSF10, IGSF11, IL15RA, IL17RB, IL1RAPL1, IL20RA, IL2RG, IL32, IL33R, IL3RA, IL6, IL7, IL7R, IMPA2, ING3, INHA, INHBB, INHBE, INSL4, IPCEF1, IQCB1, IQCM, IQCN, IQSEC2, IRX3, ISCA1, ISG15, ITGB1BP2, ITGB5, ITGBL1, ITM2A, ITPKA, ITPR1, JADE3, JAKMIP3, JAZF1, KALRN, KANK4, KANTR, KATNAL2, KAZALD1, KCNAB2, KCND3, KCNG3, KCNH4, KCNH5, KCNJ12, KCNJ18, KCNK1, KCNK15, KCNK3, KCNMB2, KCNQ1, KCNT2, KDM1A, KHDC1L, KIAA0319, KIAA1549, KIAA2012, KIF26A, KIF4A, KIRREL3, KISS1R, KLF14, KLF17, KLF2, KLF5, KLHDC7B, KLHL13, KLHL23, KLHL30, KLHL32, KLHL35, KLHL4, KLK11, KLK13, KLRC2, KLRC3, KLRG1, KNDC1, KRT12, KRT13, KRT18, KRT4, KRT8, KRT80, KRT83, KRT86, KRTAP2-3, KRTAP4-1, KSR1, KYNU, L1CAM, L3HYPDH, L3MBTL4, LAGE3, LAMB4, LAMC3, LANCL2, LAPTM4B, LARGE1, LAS1L, LBR, LBX2, LCP1, LDB3, LDHB, LDHD, LDLRAD1, LEF1, LEKR1, LGALS4, LGALS9, LGR6, LHX2, LHX3, LHX4, LHX9, LIFR, LILRA6, LIMS2, LINGO2, LIPH, LMNB1, LMNTD1, LMO7, LMTK1, LOC100653049, LOC101929805, LOC102724474, LOC102724877, LOC102725035, LOC105370092, LOC105373989, LOC105374355, LOC105379561, LOC107984156, LOC107986982, LOC107987288, LOC107987372, LOC110384692, LONRF2, LONRF3, LOXL4, LPCAT3, LPL, LRFN4, LRMDA, LRP1B, LRP8, LRRC26, LRRC31, LRRC32, LRRC34, LRRC37A, LRRC39, LRRC58, LRRC61, LRRC7, LRRK2, LRRN2, LSAMP, LSMEM2, LSP1, LTBP1, LTBP3, LTF, LTK, LTV1, LUM, LUZP2, LY6D, LY6E, LY6G5C, LY6K, LYPD1, LYPD2, LYPD8, MAB21L3, MAB21L4, MACIR, MAFA, MAG, MAGEA1, MAGEA11, MAGEA12, MAGEA2, MAGEA2B, MAGEA3, MAGEA4, MAGEA6, MAGEA9, MAGEA9B, MAGEB17, MAGEB2, MAGOHB, MAGT1, MAN1A1, MANEAL, MANSC4, MAOB, MAP1A, MAP2K6, MAP3K15, MAP3K21, MAP3K5, MAP3K8, MAP7, MAPK4, MAPRE2, MAPT, MARCOL, MASP1, MATCAP2, MATK, MB, MBNL3, MBOAT1, MBTPS2, MCF2, MCF2L, MCIDAS, MCM2, MCOLN2, MCRIP2, MCTP1, MDGA2, ME1, MECOM, MED17, MED31, MEF2C, MEGF6, MEIS2, MEOX1, MESP1, MEST, METRNL, MFSD12, MGAT5B, MILR1, MISP, MKRN3, MLC1, MLKL, MMP10, MMP12, MMP13, MMP15, MMP24, MMP3, MOGAT3, MOV10L1, MPHOSPH9, MPP1, MPPED1, MPV17L, MRE11, MRGPRF, MRO, MRPL17, MRPL3, MRPL36, MRPS17, MSC, MSLN, MSMB, MSRB1, MTCP1, MTFR2, MTMR2, MTRR, MTUS2, MUC1, MUC13, MUC16, MUC2, MUC4, MUC5AC, MUC5B, MUC8, MVB12B, MX2, MYADML2, MYB, MYBL2, MYBPC3, MYEOV, MYH11, MYH15, MYH3, MYLK3, MYLK4, MYO16, MYO1G, MYO7A, MYO7B, MYOM2, MYOM3, MYPN, MYT1L, NAA25, NAA38, NAA50, NACC2, NADK2, NAGA, NAP1L4, NAP1L5, NBEA, NBN, NBPF4, NBPF6, NCALD, NCAPD3, NCAPG2, NCCRP1, NCEH1, NCOA7, NCR3LG1, NDUFA1, NDUFB11, NEB, NECAB3, NEGR1, NEK10, NELL2, NES, NEU4, NEURL1, NEUROG2, NFAM1, NFATC2, NFS1, NGLY1, NHLH1, NICN1, NID2, NINJ2, NKAIN4, NKD1, NKD2, NKX2-1, NKX2-5, NKX2-8, NKX3-2, NLGN1, NLGN3, NLRC5, NLRP11, NLRP9, NMI, NMU, NNMT, NOG, NOS1, NOS1AP, NOTUM, NOX4, NOX5, NPFFR2, NPHS1, NPNT, NPPA, NPR1, NPR3, NPTX1, NPY4R, NPY4R2, NQO1, NQO2, NR1H3, NR2F1, NR4A1, NR4A2, NR4A3, NR5A2, NRARP, NREP, NRG4, NRN1, NRXN1, NRXN2, NRXN3, NSF, NSUN2, NTHL1, NTNG2, NTRK1, NTRK2, NUDT15, NUP160, NUP210, NUP62CL, NUP88, NUP98, NVL, NXNL2, NYAP1, NYAP2, OAF, OAS1, OAS2, OAS3, OASL, OBI1, OCA2, ODAD2, ODAM, OGT, OIP5, OLFM1, OLFML1, OLR1, ONECUT1, ONECUT2, OPN3, OPRM1, OR11H7, OR2B2, OR2B6, OR2T8, OR6B3, OR9A4, ORC1, OSBP2, OSBPL11, OSGIN1, OTOF, OTUD6B, OTUD7A, OTULINL, P2RX1, P2RX3, P2RX5, P2RY12, P2RY6, PABPC4L, PACSIN1, PADI4, PAEP, PAGE1, PAICS, PALM, PALMD, PANX2, PAPPA, PAPSS2, PARN, PARP1, PARP14, PARP4, PARP9, PARVG, PAX8, PBLD, PBX1, PC, PCCB, PCDH15, PCDH7, PCDH9, PCDHB10, PCDHB11, PCDHB15, PCDHB2, PCDHGA11, PCDHGA9, PCDHGB1, PCDHGB6, PCDHGB7, PCK1, PCOLCE2, PCSK1, PCSK5, PCSK6, PDE10A, PDE11A, PDE1A, PDE2A, PDE3A, PDE4A, PDE4B, PDE4D, PDE7B, PDF, PDGFD, PDGFRB, PDGFRL, PDHA1, PDK4, PEBP1, PECAM1, PEG10, PFAS, PGC, PGCKA1, PGK1, PGM5, PGPEP1, PGRMC1, PHETA2, PHF21B, PHTF1, PHYHIP, PI15, PI16, PIERCE1, PIEZO1, PIEZO2, PIGS, PIK3C2B, PIK3C2G, PIK3R3, PIN4, PIR, PKDCC, PLA2G3, PLA2G4A, PLAAT2, PLAAT3, PLAAT4, PLAC8, PLAGL1, PLAUR, PLBD1, PLCB1, PLCB2, PLCE1, PLCL1, PLCL2, PLD1, PLEKHA6, PLEKHS1, PLGLB2, PLLP, PLPP2, PLPP3, PLPP7, PLPPR3, PLPPR5, PLSCR4, PLXNA4, PLXND1, PMP22, PNMA2, PNMA6A, PNMT, PNPLA1, POC1B-GALNT4, PODXL, PODXL2, POGLUT3, POLA1, POLE3, POLR2A, POLR2F, POLR3B, POLR3K, POMP, PON3, POP1, POPDC2, POR, POTEF, POTEM, POU2AF2, POU2AF3, POU3F2, POU6F2, PPAN, PPARG, PPARGC1A, PPDPFL, PPEF1, PPFIBP2, PPIAL4H, PPIF, PPM1H, PPM1L, PPP1R15B, PPP1R3G, PPP1R9A, PPP2R2B, PPT2, PRAME, PRAP1, PRDM11, PRDM12, PRDM13, PRDM15, PRDM16, PRDM6, PRDX1, PRDX4, PRELP, PREX1, PRH1-TAS2R14, PRKAA2, PRKACB, PRKAR1B, PRKAR2B, PRKCI, PRKD1, PRKG1, PRMT3, PRMT7, PROB1, PROS1, PRPS1, PRR15, PRRT1, PRRX1, PRSS21, PRSS23, PRSS27, PRSS35, PRSS36, PRSS55, PRSS56, PRTG, PRTN3, PRXL2A, PSAPL1, PSCA, PSEN2, PSG4, PSG5, PSG9, PSMA1, PSMA4, PSMA8, PSMC3, PSMD11, PSME2, PSPH, PTCH2, PTDSS1, PTGDS, PTGES, PTGES3L, PTGIR, PTGS1, PTGS2, PTN, PTP4A1, PTPMT1, PTPN20, PTPRB, PTPRH, PTPRJ, PTPRR, PTPRS, PTRHD1, PTX3, PUS7, PVALEF, PYGO1, PZP, QTGAL, RAB17, RAB20, RAB26, RAB30, RAB42, RAB5IF, RAB6B, RAET1L, RAI2, RAN, RANBP3L, RAP1GAP, RAPGEF4, RARB, RARRES1, RARRES2, RASA3, RASD1, RASGRP1, RASGRP3, RASIP1, RASL10A, RASL11A, RBBP7, RBM11, RBM14, RBM47, RBP4, RCE1, RCN1, RCOR2, RDH10, RDX, REC114, REEP1, REEP6, RELN, RENBP, REPIN1, RERG, RETREG1, RFC3, RFK, RFPL1, RFTN2, RFX8, RGPD1, RGPD2, RGS11, RGS6, RGS9BP, RHBDL1, RHOB, RHOBTB1, RHOBTB3, RHOF, RHOU, RHOV, RHOXF2, RIBC2, RIGI, RIMBP3, RIMBP3C, RIMKLA, RIMS1, RMDN2, RNASET2, RNF144A, RNF150, RNF182, RNF208, RNF212, RNF7, RNFT2, ROBO2, ROCK2, ROR1, ROR2, RORB, ROS1, RP1L1, RPA1, RPE65, RPH3AL, RPN2, RPP40, RPRM, RRM1, RRP8, RS1, RSAD2, RSPH4A, RSPO3, RSRC1, RTN3, RTN4RL2, RTP3, RUNDC3B, RUVBL1, RYR2, RYR3, S100A4, S100P, SALL4, SAMD11, SAMD12, SAMD15, SAMD9, SAMD9L, SAMHD1, SAR1A, SARM1, SBK3, SCARA5, SCARB1, SCARF1, SCCPDH, SCG2, SCGB3A2, SCIN, SCML2, SCN1A, SCN3A, SCN4A, SCUBE1, SDC2, SDR16C5, SEC61G, SEC62, SELENBP1, SELENOP, SELPLG, SEMA3B, SEMA3D, SEMA3G, SEMA6A, SEMA6D, SERP2, SERPINB1, SERPINB2, SERPINB4, SERPINB6, SERPINI1, SETD1B, SETDB2, SETMAR, SFMBT2, SFTPA2, SGK1, SGPP1, SH2D1B, SH2D4A, SH3GL2, SHD, SHH, SHISA2, SHISA3, SHOC1, SHOX2, SHPK, SIGLEC1, SIK1, SKIDA1, SKIL, SKP2, SLA2, SLC12A3, SLC12A7, SLC16A6, SLC16A7, SLC17A9, SLC18B1, SLC1A1, SLC1A3, SLC22A4, SLC25A13, SLC25A20, SLC25A23, SLC25A32, SLC25A41, SLC25A45, SLC27A2, SLC27A4, SLC28A3, SLC29A2, SLC2A13, SLC30A1, SLC33A2, SLC35D1, SLC35F1, SLC35G1, SLC38A4, SLC39A8, SLC41A2, SLC43A2, SLC44A5, SLC47A1, SLC47A2, SLC51A, SLC51B, SLC5A11, SLC5A12, SLC5A4, SLC5A5, SLC6A12, SLC6A17, SLC6A19, SLC6A6, SLC7A11, SLC7A2, SLC8B1, SLC9A2, SLC9A3, SLCO1A2, SLCO1B1, SLCO1B3, SLCO1C1, SLCO2B1, SLCO4A1, SLF1, SLFN11, SLIT1, SLIT2, SLITRK4, SLITRK5, SLPI, SLURP2, SMAD6, SMAD9, SMC1A, SMCO4, SMIM10, SMIM8, SMOX, SMPDL3A, SMPX, SNAI1, SNAP25, SNCAIP, SNCG, SNRNP25, SNRPD1, SNRPF, SNTB1, SNX4, SOAT1, SOBP, SOCS3, SOCS7, SOD2, SORCS1, SOST, SOWAHD, SOX17, SOX18, SOX2, SOX5, SOX6, SP5, SP8, SPACDR, SPANXB1, SPARCL1, SPATA13, SPATA17, SPATA22, SPATA31G1, SPATA31H1, SPATA33, SPATA9, SPC24, SPC25, SPDYE1, SPI1, SPINK1, SPINK13, SPINK4, SPINK5, SPINK6, SPINK8, SPIRE2, SPOCK2, SPON2, SPP1, SPR, SPRN, SPTA1, SPTBN4, SRD5A3, SRL, SRMS, SRPRB, SSB, SSC5D, SSTR1, SSTR5, ST6GALNAC1, STAB1, STAC, STAMBPL1, STARD8, STAT5A, STAT5B, STEAP4, STK31, STRA6, STS, STX11, STXBP6, SUCLA2, SUCNR1, SUGT1, SULF1, SULT1A2, SULT1A4, SULT2A1, SUSD1, SUSD2, SV2B, SVEP1, SYAP1, SYCE1, SYCP3, SYDE1, SYN3, SYNDIG1, SYNE1, SYNGR3, SYNM, SYPL2, SYT12, TACR3, TAF9B, TANGO6, TAS2R14, TBATA, TBC1D30, TBC1D3H, TBC1D4, TBC1D7-LOC100130357, TBL1X, TBX20, TBX3, TBXA2R, TCAF2, TCEA3, TCF24, TCIM, TCP11, TDG, TDRD5, TDRD9, TEC, TENM1, TENM3, TENT5A, TEX19, TEX36, TFAM, TFAP4, TFB2M, TFEC, TFF1, TFF2, TFPI, TFR2, TFRC, TGFB3, TGFBR3, TH, THBS2, THOP1, THPO, TIGD3, TIMCC, TIMP4, TINCR, TJP3, TLCD4, TLDC2, TLE3, TLN2, TLR4, TLR6, TM4SF1, TM4SF19, TMC1, TMC5, TMC8, TMEM106C, TMEM109, TMEM135, TMEM139, TMEM140, TMEM170B, TMEM171, TMEM178B, TMEM239, TMEM269, TMEM270, TMEM37, TMEM45B, TMEM47, TMEM52B, TMEM64, TMIE, TMOD1, TMPO, TMPPE, TMPRSS11F, TMPRSS3, TMPRSS5, TMT1A, TMT1B, TMX1, TNFAIP2, TNFRSF13C, TNFRSF18, TNFRSF19, TNFRSF25, TNFRSF9, TNFSF13, TNFSF18, TNFSF9, TNIK, TNNC1, TNNT3, TNS3, TNXB, TOE1, TOGARAM2, TOMM20L, TP53AIP1, TPRG1, TPSG1, TRABD2B, TRANK1, TRARG1, TRDN, TRIM10, TRIM15, TRIM31, TRIM36, TRIM54, TRIM58, TRIM6, TRIM66, TRMT9B, TRNT1, TRPC3, TRPM2, TRPV6, TRUB2, TSEN2, TSHZ2, TSKU, TSPAN12, TSPAN15, TSPAN7, TSPAN8, TSPEAR, TTBK1, TTC16, TTC38, TTC39A, TTF2, TTLL2, TTLL8, TUBA1B, TUBB1, TUBB4A, TUSC1, TXK, TXLNG, TXN, TXNRD1, TXNRD3, TZMP1, UBB, UBD, UCP2, UCP3, UGDH, UGT1A1, UGT1A3, UGT1A5, UGT1A6, UGT2B7, UGT8, UHRF1, ULBP3, UMPS, UNC13A, UNC5B, UNC93B1, UNKL, UPF3B, UPK3B, URB2, USH1C, USP1, USP11, USP13, USP18, USP47, USP54, UTP14A, VAMP1, VASH2, VAV3, VAX1, VAX2, VEGFD, VEPH1, VIL1, VILL, VIP, VIPR2, VIT, VSIG10, VSIG8, VSIR, VTN, VWA7, VWF, WBP2NL, WDR3, WDR5, WDR72, WDR90, WFDC1, WFDC3, WFIKKN1, WIPF1, WNT10B, WNT11, WNT16, WNT5A, WNT6, WWOX, XAF1, XAGE2, XCL1, XK, XPA, XRCC6, XXYLT1, YJEFN3, YY2, ZAN, ZBED1, ZBED3, ZBTB12, ZBTB32, ZBTB46, ZC3H12D, ZC3HAV1, ZCCHC24, ZDHHC11, ZDHHC11B, ZDHHC23, ZEB1, ZEB2, ZFP42, ZFPM2, ZFYVE28, ZG16B, ZIC2, ZIC5, ZNF174, ZNF195, ZNF200, ZNF239, ZNF280C, ZNF417, ZNF469, ZNF492, ZNF497, ZNF511, ZNF521, ZNF705D, ZNF765, ZNF804A, ZNF816-ZNF321P, ZSCAN5A, ZSWIM5, ZWINT
